Paper: PMC7475742 (part 2 of 2)
Source: Rummagene, which extracts columns of genes from supplementary tables. Genes are given as human symbols even where the study used another organism, and not in the table's order.

Column: 8493796.f1.xlsx-Sheet1-Unnamed_14
Genes (2283): OIP5, RAMP2, CENPU, SEMA7A, COL11A1, PDE1C, TGFBI, CPS1, CEP41, PGC, CCDC51, CENPA, H3-4, FKBP10, CDC7, CEACAM6, APBA2, CRYM, GSTM3, PGA4, H4C9, SLC16A2, SERPINE1, SMPD3, SHCBP1, PEG3, CA2, SLCO4A1, APEX2, LRRC8D, FABP3, COLGALT1, TOP2A, SIAE, ISG20L2, PTGFR, PRR3, FOXC1, KLK10, KCNJ13, IGFBP4, CDH11, TFRC, PSMA4, AMMECR1, NEK3, PCNA, SLAMF8, HMMR, SLC19A1, DOK2, HAS2, TMPRSS2, SLC7A8, FAP, ZNF230, SURF6, ADAR, LILRB2, EFNA1, ATP6AP2, SPATA2, H2AC25, KLK6, SLC17A4, B3GNT7, MYRIP, MID1, POLG2, TOP1MT, CDA, CST7, LST1, RELT, PCSK5, PLEKHA4, IRF7, E2F2, LRATD1, MCM8, RNASE1, EFNA3, SMPX, ANGPTL3, H3C2, KIF3C, ENG, PLK1, RTKN, RIPK2, ADGRF4, ZNF367, NETO2, NUSAP1, TFF1, TNS4, BMP1, NFATC2IP, TPM1, MRM2, C1S, AZGP1, NOTCH3, TBX3, YIF1B, RIPK4, TEX10, RAI14, PERP, SCD5, FN1, IGF1, SLC2A4, USP31, DDX49, HMGB3, FADS2, SYT11, PRKN, TMEM200A, HLA-DRA, EML3, AKR1C1, CNTN1, TRMT6, NEK2, CCN4, RRP12, P2RY14, FXYD6, ADH1A, CPSF3, FYB1, LAMC2, UBE2C, FABP6, RASGRP1, RPS6KA6, CKAP2L, NAP1L2, AURKA, CDCP1, SCML1, ECT2, DACT1, SLFN11, RAN, PLAC8, FOXQ1, HOXB9, SAMD12, HOXA11, ADAM28, HACD1, CSF2, ACOT7, SGO2, TCTN3, BGN, RAD54B, UROC1, UBASH3B, ICAM1, TMEM43, ATP2A2, NCAPH, ESYT1, ZIC5, GKN1, ALDH6A1, SERPINB5, TLCD1, ADGRG7, TRIM47, CEP135, CTSA, ST3GAL4, AADAC, THBS2, PSTK, DHCR7, RASAL2, DEPDC1, L3MBTL4, CDK4, SLC15A3, BTG2, RGS16, STING1, SAMD9, PGRMC2, PSMD14, ERO1B, CHRNA5, LY96, HOXC11, RUMY2, KCNN2, SOX9, PDE4B, SLC16A13, PLA2R1, RFC4, H2AX, PKP2, SLC39A8, KYNU, CDK16, P3H1, PTRH2, PTPRU, RNASEK, KLF4, HHEX, MDC1, NUP107, PXMP2, MCM10, SGCA, NR5A2, FANCG, GPR158, CALML4, LCLAT1, APBB1IP, PI15, DDX39A, PARP14, PLA2G2A, CCT3, COL18A1, POFUT1, H2AC21, LRRC8E, NDUFA5, PNMA2, STIP1, NEDD1, MAL, ALOX5AP, ATP13A4, FMO5, H1-4, SLC35B2, MMP13, TTYH2, ACAA2, BCAT1, POC1A, NMNAT1, HAPLN1, DUSP19, PLXNA1, PRC1, MAOA, WT1, MIER2, GK, NOTCH1, LSM7, E2F1, SSTR1, DGKB, ERCC6L, TINAG, MAST2, NUAK1, H4C13, CLDN4, CALU, GPM6B, CDH5, PMAIP1, ELMO2, CTHRC1, CENPE, KLF16, FAM111B, CIT, RIMS1, HMGCLL1, ATP10A, GAS2L3, KIT, BHLHE40, ADHFE1, SFRP4, PCDHB10, HSPB8, BACE1, MSC, SLC36A1, BHMT, WDR4, CNPY4, LTF, NUP160, SLC43A2, SH3BP1, SIPA1L2, ZC3H12A, ADORA2B, UGT2B4, ITGB2, HOXC10, HIP1R, MT4, GCNT2, PPP1R1B, UBE2T, CXCL1, SULT1C2, SHMT2, POPDC1, GJA5, MAPK13, MECOM, REEP3, F2RL2, S100A16, MAMDC2, MLPH, NT5DC2, AMPD1, TMEM204, RIC3, ELOVL6, PI4K2A, MSN, ATP10B, ENTPD1, TFDP1, ZNF239, SLCO3A1, H2BC17, RAD18, PFKFB4, PLXDC1, AJUBA, NCAPG, FSTL3, PTPN12, RAP1GAP, GNB4, NLE1, AP1S3, STK3, SLC39A5, ZNF267, GNAI2, CGREF1, PRMT3, TNFRSF10B, MRPS17, CGNL1, SLC16A14, LYPD6, ZNF286A, FANCI, SLC6A14, IL2RA, AGPAT2, COL10A1, CCL22, ALDH3A1, AFF3, HLA-DMB, HOXB2, MT1G, ORC6, BOP1, CCR1, RTN2, LCMT2, LRP12, GMCL1, CDC45, MYO1F, PER1, POLR1C, DUSP18, MUSK, H2BC14, TOMM34, THBS1, OLR1, PFDN4, PLXNA3, ABCB5, WDHD1, ANKS1B, ZNF8, ST6GALNAC4, SPA17, B3GAT1, SNAI2, GPR65, KRT18, CENPF, BCAP29, LIPF, PIK3AP1, SMO, GRAMD1B, CSE1L, MTHFD1L, CNN2, CDX2, ADGRL3, CCN6, KLHDC9, HBB, BICC1, SLC2A12, PHLDA3, OVOL1, GCKR, CDCA8, MAZ, WNK1, RCC1, UBTD1, SRGAP1, PRCP, DIAPH3, NEGR1, IFI6, EPN3, UHRF1, TPD52L2, TCF19, NCAM1, ACP5, NECTIN1, AKR1C3, B3GNT6, NUP62, COL8A1, BMPR1B, TRIO, BCL2A1, PLXND1, H1-1, CCRL2, ADH1C, MAP7D2, SORBS1, LZTS1, CTSZ, NRG4, STXBP1, LEPR, ALPK2, RNF186, ACVRL1, FOXA1, GALM, LAIR1, KLRF1, TNFAIP2, FAM43A, CDC6, YWHAG, IFI30, NCAPD3, SOD2, HNF4A, SGO1, GEN1, HSPBAP1, CKAP2, DDX21, CCND2, PAWR, MCM3, RNF144A, LYAR, CTSL, PPIH, E2F3, ZDHHC1, LOXL2, DHX37, MEOX1, ARSL, TMPRSS4, ACSL4, MMP2, ATP1B3, TGS1, THBS3, EPYC, TDRKH, EIF6, FEN1, NKRF, EXOSC2, UTP6, MRPL13, STAT1, MEX3D, TLR1, ZNF185, RFC5, HMGN4, ARHGAP10, SLC9A3, COL6A5, SDS, EDAR, RUVBL1, ATP4B, LILRB4, CNN1, GNPDA1, PKMYT1, PTGES, POSTN, CKLF, HOXC13, ATP2C2, DUSP1, PAQR4, CMTM3, RNF19B, RSPO2, FGF7, ZNF20, F5, ELN, TFCP2L1, RAD54L, ELF3, PSD, TUBB, MXRA5, SRPX2, ACADL, FAM107A, ITGB1, KRT23, CLEC7A, EPHA6, HIF3A, SLC25A10, LRRC32, WNT5A, RUNX1, ANOS1, EXO1, ZNF568, PABIR2, OSR2, ALDH1A3, ZNF232, SH3BGRL2, HEG1, NOLC1, TRIM29, AMIGO2, IGFBP7, PPME1, PRKDC, HPDL, SQLE, NMU, NLRC5, PLEK2, OSM, CNTNAP1, GBP5, PLA2G4A, ADCY3, FPGS, TFF2, DEFB129, PTMS, MLKL, PRR11, LMO7, H2AC8, PRKX, CPXM1, KIF18A, SELENBP1, HTR1E, EIF4A3, CCT5, KCTD20, TSPAN14, EFTUD2, CASK, KIF11, H3C3, IL21R, HELLS, GPC6, TNFRSF11B, ACOT4, CAPN10, CALCRL, ECM1, NPM3, FCGR1A, IFI16, NEIL3, MT1H, DIDO1, RGN, CDH6, SLC27A2, DCAF13, GPR176, SYT13, FAM3B, TSPAN9, HTRA3, CDCA2, PPP1R16A, SLCO1B3, DYNLT3, CSTF2, STC2, PSMA7, IFITM1, MASTL, PDX1, HRH1, BANF1, MPC1, PLIN3, HTR1B, NRSN2, GSTA1, CERCAM, GRK6, KLF15, ANGPTL2, TNFAIP6, BRMS1, NDC1, HAVCR2, SEMA6B, CPVL, GATA6, IL18BP, C1QTNF7, RTTN, SNX8, FMNL2, SCEL, TPPP3, SELP, NT5E, ASAH2, ADH7, CYB5R2, POLE2, IL2RG, H2BC15, ADRM1, RFWD3, BUB1B, ANKH, LHFPL2, ADAMTSL3, ETNPPL, FOXM1, ITGAX, RAPGEFL1, ARL13B, AURKB, ECHDC3, WRAP53, TWF2, TMEM255B, TPX2, CTSB, LRP8, SERPINA1, CLDN18, CACYBP, C1QC, SLC27A4, PLSCR3, ADCYAP1R1, PAPSS2, IFIT2, IFI44, GINS1, DYRK3, UBE2D1, CD86, IL18, RPL39L, KRT80, TRAF1, HOXB7, FGD4, TLR8, ARHGAP11A, HUNK, TMEM38A, CA9, IRF8, SIRPB1, TMOD1, VSIG1, TGFB1, HKDC1, PLXNC1, ALKAL1, APLP1, TMEM171, CCNE1, FMNL3, TIMELESS, ERG, HPSE, HPN, CTNNB1, TACSTD2, BCAS1, ZC3HAV1L, LMNB1, MMP1, ITGBL1, RIBC2, PI16, IL23A, STC1, H3C8, ANTXR1, TTF2, LBR, IGF2BP3, ANLN, MSH2, PNPT1, ELOVL5, TMEM62, PCOLCE2, ALDH1A1, WIPF1, TMT1B, SMC4, NHS, XPO5, SEH1L, NDC80, THBS4, ECE2, SOX21, TMEM9, UACA, GDF3, ADAM19, GINS3, SORBS2, TGM2, MYEOV, CDK2, CTPS1, CKS2, ATP6V1B2, DUSP14, UCK2, FANCC, CBR1, NR3C2, HEYL, EIPR1, DNM1, FBXO5, CCT2, ST8SIA4, MTCH2, CHN1, VEGFC, RHBDF1, PCED1B, C3AR1, PI3, CDH17, TNFSF13B, VAV2, TCEA3, FUT6, KAZALD1, STIL, JPH1, GSTA2, CPZ, AEBP1, IRX3, GLT8D2, GPRC5C, SF3B4, NAGA, HTRA1, SLCO2B1, SLC7A7, PTGER2, CYP19A1, GLS, KBTBD6, TTLL6, ZNF436, POR, PLP2, ASPA, SNTA1, SLC44A5, KCNQ1, MYOF, HSPB6, CDC25A, ALDH3A2, ADAMTSL1, LAMP3, PAK3, GNL2, CYB5R1, PTTG1, SLC6A6, ANXA13, GRTP1, P4HA1, DPP6, RB1, HOXA10, HAPLN4, CIITA, MND1, CXCL3, JUN, CCDC34, CAPN9, EPDR1, PPP2R3A, DIO2, DKC1, DNER, SGPL1, PHLDB1, H2AC16, POF1B, GTSE1, FHL3, RRP9, KIF23, RIGI, SPOCK1, SNX10, RAB3D, LSM5, MCM6, BCL6B, CCDC18, ITGB3, CLCF1, JCHAIN, MMP7, SLC26A7, LRRK1, ESRRG, TENT5A, MTMR11, TTK, DCBLD1, COL6A3, SRD5A1, CENPM, PPRC1, HRH2, RAB31, POU2AF1, KLHL23, LAMB1, IER5, IRAK1, ITGA5, CXCL16, PES1, LIMS1, TREM2, ANKRD13D, SH3PXD2B, RNASE6, ELK3, PGM2L1, SAMSN1, CTLA4, TENT5B, CHI3L2, SF3B3, CEACAM1, BID, FADS1, ABCD1, EZH2, CLN6, TTYH3, TRIM14, GFRA2, RPA3, DUOX1, TM4SF1, SLC16A4, NSUN5, ITGB8, NONO, ISLR, OLIG1, TNFRSF1B, MOCS3, COL4A2, REM1, OTULINL, MOGAT3, GNMT, KL, ABL2, CXCL6, XRN2, C1QTNF1, TMPO, ABCA12, FKBP14, H2BC3, ARL14, RCN1, TINAGL1, GNA15, NRXN3, CEMIP, PLCL1, BLM, GCNT1, USP5, PGF, BHLHA15, GKN2, RASL12, CBFB, FHOD1, LRP1, CLDN2, CD55, PHTF2, UBD, GPRC5A, CLEC5A, LTBP2, KCNMB2, GRIA4, PIK3C2G, ZNF593, CYP3A7, LGALS1, RTEL1, HOXA3, TM6SF1, CDCA7, TLCD4, KLF9, PAICS, ACSM1, RECQL, CTRC, CDCA3, PAPLN, CRAMP1, ARMCX1, GLA, LMOD1, TACC3, TM7SF2, TDP1, FXYD5, APAF1, KCTD5, CD300A, DAGLB, SLC25A4, FBXL13, CLEC4A, DDX27, PTDSS1, HOXA13, PID1, VANGL1, RIN2, SLC5A3, PDCD4, CDX1, MCUB, GPR155, MYB, NFE2L2, ETHE1, TMEFF1, SLC1A1, BAIAP2L2, GPX3, H2BC11, GFRA1, PDK4, KCNJ16, DYNC2I2, NPNT, ZNF264, PRKCH, MFAP2, GM2A, PLK2, PDE10A, DPH2, STMN3, C3, FGFBP1, EGR1, HEATR1, QPRT, C1QTNF6, CTNNA3, PSMB9, MICALL1, GBA1, SELPLG, IL1R2, CEACAM5, DNAJC15, H1-5, LONRF2, RFLNA, QTGAL, TRIB3, FCGR2A, LGALS2, ABHD11, H3C12, GPR35, TAP2, PSCA, TNFSF15, FCER1G, HASPIN, AMY2B, PTPRG, SYTL5, GINS2, MYH11, SLC5A6, MYH14, UBQLN4, RGMB, EXOSC8, CETN1, GADD45B, PLN, FSIP2, SIRPA, PODXL2, CCR4, ZDHHC6, WASF3, TTLL7, ANXA2, LAPTM5, LUM, LIPG, MED20, ADRB2, CD6, PEX7, FUT4, KCNIP4, MFGE8, TNFRSF11A, KIAA0408, CDCA5, INCENP, ARMC6, HMGB2, TAFA4, DPP4, BDKRB2, IL1A, KRT6B, ZNF385A, UBFD1, PRKACB, PTPRO, RASGEF1A, TNFSF4, GLIS2, POLR1A, CYP2B6, PUF60, G6PD, IQGAP3, CCDC86, ACSM3, TMTC3, SPARC, CASQ2, QSOX2, AGTRAP, ATP4A, ZNF85, KRT17, EPS8L3, COL15A1, CHRDL2, IGFBP3, CYP2J2, COL1A2, MSX2, NCF2, APOC2, CTSD, XPR1, THY1, TENT5C, PIGU, GAL3ST4, ZNF385B, MRPL2, RAD51, YEATS2, FABP7, TMT1A, TOM1L2, BRCA1, GBP1, LPGAT1, PODXL, CLDN7, AGPAT4, ENY2, PLEK, TDG, PPA1, CBLC, LGI1, DSE, KIF14, AGMAT, H1-3, VIL1, FUT3, SLC39A1, SLC43A3, OTUB2, CASP5, CDCA4, XYLT2, APLN, DKK2, EEF1E1, ALDH3B1, H4C1, CARD11, PLOD1, CBLN3, RRAS2, ALPL, CLDN12, DBT, LIFR, KIF22, H2BC12, P4HA3, CEACAM8, CCL18, LUZP1, CACNB3, DLL4, EFEMP2, CACNB1, COQ2, RAB34, SLC9A2, GLIS3, MARVELD3, HLA-DOA, H2AZ1, BAX, PPM1G, GATM, GABRA3, POLR1B, ADAMTS2, SLC35A2, COCH, SLC16A6, PARP15, SNRPD1, KIF20A, ASPM, ZNF35, SRPK1, LY86, OBP2B, FTL, LDHD, NME1, TRPV2, NAV1, DUSP6, PRPS1, ORC1, PYHIN1, SLFN12, NID2, IMPDH2, SLC2A1, IQGAP2, FJX1, IFNG, SMC6, SGK2, JAK3, CFI, CKMT2, LAGE3, YEATS4, HNF4G, SPINK1, GSTM5, CYP2C18, BHLHE41, ZNRF4, SERPINE2, FCGR3A, F2R, MMP14, HOMER2, DCAF4, STK31, ADAM12, TGFBR1, SLC41A2, POLQ, USP9X, CDKN3, SNAI1, MSR1, ACHE, RENBP, GPR180, ZIC2, INTS8, PGM2, ZNF584, TYMS, SKP2, CEP72, EEIG1, C1QTNF5, PHYH, PROM2, SERPINB9, RGS19, PLA2G7, SH3PXD2A, SULT2B1, VAV1, EPCAM, CIP2A, KLF5, SLC52A2, METTL27, PLEKHG2, NRCAM, PRIM1, MARS2, PBK, ACER2, EYA2, TMEM237, STK33, GPRIN3, SLC6A16, EBNA1BP2, AQP1, TMEM92, PLCB2, SPOCK2, MMP9, COL12A1, ANKS4B, FA2H, ETNK2, MSRB1, MORC4, LIF, TIMP2, ZFP64, PUS7, GRAMD1C, FANCD2, ADGRG1, CCNB2, ERI1, TRIP13, NPAS3, CD200, SIRPG, SIGLEC11, TBCE, RANBP3L, PSMA5, CXCL9, B4GALNT3, XK, SERPINI1, CDC25B, ZBTB16, PEA15, FIGNL1, CXCL17, NTN4, GRIN2D, APOE, AGPS, ITGB6, PDLIM1, THOC6, GPATCH4, FHL1, PDCD11, REG4, PPP1R3C, FXYD1, ENPP5, RPP25, CHI3L1, GCH1, SPNS1, TUBB4B, EREG, PNKD, TRIM15, GC, HEATR5A, OSBPL10, CPNE1, STRA6, EMILIN1, GDF15, JPT1, HAUS2, GLUL, SPC25, UTP20, MYO7B, MOXD1, SFXN5, ENTPD6, P2RX7, CYP2F1, DBF4, PRRG1, SLC28A3, PCID2, FANCM, PDZK1IP1, RTKN2, IL17RB, NPTX1, ETV4, ELL2, NOC2L, UNC119, HSPA14, EIF2AK2, TTR, PTGFRN, SFT2D2, HAPLN3, NOD2, PANX1, TMEM86A, RAB15, SNRPB, ALG6, ISL1, ADA2, CLIC5, COL3A1, PRMT5, EHD3, SKAP2, WDR12, ITPA, HSPG2, LSM2, DUOXA2, GART, CHEK1, P2RY6, ATP1A2, CSK, SLC7A6, IFI44L, ABCC5, SERPINB2, EPSTI1, KLHL41, PLXDC2, LOXL1, XRCC4, CLIC6, GLIPR1, SASS6, PTCHD1, LIPA, TMED6, CHST4, EHD4, TOM1, HDC, PLXNB1, STX6, PCOLCE, ARMC9, MAOB, BMP8A, CENPO, RPS2, ACER3, COL5A2, SPC24, SLC16A3, CD248, TP53I11, FADD, HJURP, ZWINT, PLP1, PPID, MYBBP1A, CEP85, TMEM106C, GSTP1, CDH13, CCKAR, STYK1, SULT1B1, PILRA, ARPC1B, KCNE3, SORL1, LOX, RAD51D, STRIP2, PSRC1, GPX7, CPAP, TMEM176A, SPON2, STMN1, GPR132, CD44, FLVCR2, NUDCD1, TRA, GUCY2C, CHPF, SFXN3, TNFRSF9, RFX5, GCNT4, COL5A1, TAF4, MELK, OLFM4, PLD3, IGFBP2, KCNAB2, ZNF695, LDB3, HEPH, RBBP8, VSIG2, MMP3, NIBAN1, KIF4A, PHF19, RCAN2, TYW1, ADGRE2, DNAJC9, ELAPOR1, TMPRSS13, ESRRB, CD14, FRMD1, CD93, SLC26A9, AKR1C2, EPM2A, ENO1, GJB2, PALB2, NKAP, CRIP2, EDNRA, DOCK4, H2AC11, PDP1, ATF3, ST14, DDC, SCIN, TDO2, HCST, SLC12A8, WDR18, EFNA2, FNTB, SCUBE2, LAMA5, PCLAF, CCBE1, RASSF6, TMEM176B, GBP4, MOCOS, TPD52L1, TCFL5, VASH1, ATP8B4, SERPINH1, CRIP1, TLR2, MALL, WDR54, ABTB3, IGSF9, HCK, WDR46, PDE8B, CNTNAP5, PSMD2, NR1D1, ODF2L, PTPRE, H2AC15, HDGF, TRIM54, ITGA11, SLC6A20, DDIT4L, HSPB1, FERMT1, CAMK2N1, GRINA, PGM5, ENDOD1, TMEM168, CTSC, PLA2G1B, CLEC14A, ZNF521, NOX4, MCM2, RRM2, CAPG, SFN, NDE1, PPP1R18, PLAU, BATF, OTUD6B, ZDHHC9, CHRM2, PCDH17, ZXDB, IRAK2, IL27RA, CA12, TMEM161B, KLK11, NAA15, ATP6V0D2, SNRNP40, NNMT, DNMT1, RCN3, PKIB, DARS2, CAB39L, CXCL11, RHOU, ITGB5, NAB2, LIG1, TRPC6, DTL, RASA3, DONSON, GZMB, TIPE2, TAS2R1, CXCL8, MSH5, CFD, TGIF1, RPL31, CHRNA7, PDCD2L, SCNN1G, PSMC3, LRR1, SCARB1, MYH10, TFAP2A, C1R, SEMA5A, BST2, RNASEH2A, PDZRN4, PASD1, ASPN, CD80, MCM4, SPAG5, TYRP1, NUP37, CAVIN2, HOPX, SCNN1B, GPA33, PRPF4, S100P, CMTM4, EPHB2, CDT1, B4GALT6, CACNA1D, GNE, PER3, CHAC1, TRIM32, CLRN3, CTSF, AFAP1L2, SERPINB8, SH3GL2, CLEC11A, B3GNT8, DEPDC1B, DNAAF11, HBD, LIMK1, RARG, SLC1A2, PLEKHO2, KNTC1, SLC37A2, UTS2, MIF, CTSK, P3H2, PLK3, ECI2, IL1RN, LY75, LMNB2, KLK7, SPRY4, DSN1, MBOAT2, TCEAL2, OSMR, CCKBR, FOS, ADPRH, HLF, CHIA, CCNA2, CALHM5, MAP3K12, SLC20A1, PCDHB8, HMBS, ELK1, EFNA4, VSNL1, MYBL2, C5AR1, LAIR2, PTPRS, CHAF1A, HEXB, COL6A1, CD274, HSD3B7, TFPI2, SACK1H, DMBT1, CLEC2B, KLK1, TGIF2, FUT9, BIRC5, BUB1, TPK1, APOBEC3B, SLC60A1, GREM2, IDO1, SIDT2, ICOS, POLA2, ATAD2, NPL, HOXB13, SKAP1, RAD51AP1, TWIST1, SLC10A3, IPO4, NUP62CL, ITGA2, C1QB, POLR3K, SLC8B1, TPP1, UPK3B, POGLUT2, CTTNBP2NL, NMI, SLC39A13, CLIC1, FZD1, ACRBP, FOXA2, GPR68, ITGA8, SH2B3, NUF2, EDEM2, SLC5A5, DCPS, CRYBB1, GRIA3, RBM14, MYOC, AHCY, FGD6, CORO1A, ATAD5, UPP1, CIB2, MT1M, DMRTA1, EGFLAM, HNF1B, SPSB1, CD84, UBE2A, ADAMTS12, EXOC6, DLG5, POP1, UPF3B, CDH3, KCNE2, PRSS21, MRRF, SRI, NXT2, MMP19, METTL1, GSS, KRT7, LMNA, PROS1, CHGA, APOL4, CHAF1B, RAB3IP, CIAPIN1, CENPI, ASB5, IGSF6, TAFA5, ESPL1, PHLDA2, MMP11, ATE1, CENPP, CLEC2D, PLA2G4C, ZNF81, MMP10, OSGIN2, EXOSC5, STEAP1, SPI1, ZNF280C, C2, GRN, MYO1B, FOXRED2, GIT1, RBPMS2, H3C4, NELFCD, RBM24, EDARADD, ANGPT2, UGT2B15, UGT2B17, MDK, CCL27, VDR, FGFR4, MED14, HFM1, HAS3, C4A, CLSPN, TIMM17B, PLCG1, GNG4, HGF, FANCB, TNFRSF12A, COQ3, PLLP, TMEM177, HSD11B1, ANXA9, AGT, FGF14, NUP210, NCAPD2, MUC17, PLCB3, SERPINF1, OSBPL5, AIFM2, VILL, PODNL1, ASF1B, IL1RAP, PLEC, ARHGDIG, LRRC15, NCAPG2, CLDN1, LRRC20, LAPTM4B, RANGAP1, NRP1, ARHGDIB, ONECUT2, TMEM119, MTBP, CRABP2, CITED2, COL4A1, TRPV4, CYRIB, APOBEC2, PTPRN2, PDGFRB, PYCR3, PDSS1, BRCA2, MT1E, GRAP, SULT2A1, INTU, LAMB3, CDKL2, CST1, LY6E, SH2D3C, TP53I3, NUAK2, PPIL1, LDHA, MICAL2, SATB2, DSC3, SH3BGR, FAS, ANXA10, CBX3, TMEM138, RNF152, SFXN4, CHID1, RDH12, KRT6A, EPB41L4B, SYTL2, CKB, SPIRE1, ANAPC1, MRC2, GDF11, H3C10, KCNRG, TMEM45A, SCARA5, KRT15, CCNB1, RPS21, ZNF471, SLC38A12, ETS2, SOX2, GSDME, CDKN2A, CAVIN3, KIF2C, PLEKHG6, ERI3, HOXB5, DNAJC5B, SLC22A14, FBP2, DHX34, RARRES1, SST, MCM7, E2F7, SLC4A11, PRRX1, NINJ1, LYN, E2F8, ASCC3, NBN, ZNF462, NRM, RHBDF2, GPNMB, ARL4C, TRAF2, PTGIR, SOSTDC1, TMEM100, PTGES2, RCC2, DGKG, SEMA4G, HIF1A, E2F4, RASSF2, PRICKLE3, PPL, TXNDC9, EGFL6, TFAP2C, UTP14A, GNG7, CPA2, TTLL5, TAP1, BMAL2, PTPRZ1, ROBO1, MFNG, FGA, CCDC110, CCNE2, FBN1, CADM3, IL32, PCDH9, KIF15, INHBA, CD177, LEF1, VCAM1, TFEC, SNTB1, MSLN, NCBP1, NAA10, TP53, DCLRE1C, NR0B2, LACTB2, NEDD4, NPSR1, MYO1D, FASTKD4, NUP50, PRSS3, TREM1, MCM5, DUSP10, LIN9, FSCN1, NCKAP1L, RBL1, TMEM139, COL1A1, ITPKA, SUV39H1, HSPH1, OAS3, MALT1, CD101, DUOX2, CNTD1, MARVELD1, CD276, AKR7A3, PRIM2, PDPN, AMOT, RHOB, MCUR1, PSMG3, PTK7, IPO9, RAP2A, TTI1, TROAP, POPDC3, BCL2L12, LLGL1, SLC46A3, WNT2, PIEZO1, PARVG, MUC13, LSAMP, LXN, RASSF4, PKM, AP1S1, PLK4, TFR2, NFKB2, SLC16A10, BFSP1, PRAF2, INTS7, KIRREL1, GMNN, GPER1, ADGRL4, HPGD, CAPN13, A2M, ST3GAL2, SPP1, SULF2, NR6A1, MPP7, PRR16, ATP6V1C2, STK32B, RAB27A, H4C8, PSMD3, RYR2, CLSTN3, CD109, MT1A, MRM1, STAT4, TEAD4, NLRP2, USP53, PPP1R1A, USP14, GREM1, VSTM1, ANG, ESR2, PCDH18, KCNJ15, OAS2, MAP1LC3A, ORM2, PDCD1LG2, DGKH, KCNJ3, NABP2, ZNF483, VCAN, SMYD5, EPHB4, DKK1, IFIT3, RACGAP1, STEAP2, APOBEC3G, TNFRSF10A, OSBPL3, ADAMTS6, CNKSR2, CYFIP2, BMPER, BRIP1, PLOD2, CAD, PYGM, DOCK10, CYP4F12, TIMP1, KDELR3, SEMA3E, TRAF5, SINHCAF, DSG3, PMM2, LGI2, PCDHB9, ZNF532, POLD3, MMP12, VSTM2A, DNAJC12, RNASE2, AQP4, ITGAM, PHYHD1, FAHD1, CDH2, SMC1A, CASP10, GNAI1, ASB13, TUBB3, MKI67, HMCN1, TK1, RPP40, KLF2, CDC20, PLEKHF1, CCNQ, DPT, CPNE8, RFC3, H3C11, HLA-DQA2, DMD, EPHA7, SYDE1, NLN, STX12, MFHAS1, CLDN3, PLAGL2, ZNF525, RAE1, PTP4A3, TCF4, OLFML2B, TPCN1, FANCA, PSMB3, STAT5A, GHRL, CENPK, MIF4GD, SUV39H2, PIGW, SPRR2A, POLR3G, GUCY1A2, CDR2L, IL2RB, USH1C, H2AC17, CD72, FAM81A, S100A10, PDGFB, IFT56, SLC45A3, NR1I2, PYCARD, CD9, MPC2, CP, DAB2, SAMD3, CLCN5, CFB, SCGB2A1, GPT2, ENC1, B3GAT3, ILDR1, H4C5, TFB2M, ATP5PF, ATRX, HOXB6, H2BC18, ARPC5, NAT10, PLAUR, TRPS1, MAD2L1, PLOD3, RIMKLA, QPCT, PSMB8, SLC9A1, CCNF, CYBB, TRIM31, IHH, ADRA2A, FOXE1, PDIA2, CSTF3, BUB3, ADPGK, KNL1, CPA4, LAD1, DOK5, SPDL1, GCNT3, NOL6, KCNB1, RNF24, PON2, NUDT15, PLAAT2, CLEC3B, RAB26, ATIC, AOAH, LSM14B, CHST14, SHC1, PCBP3, PRKAA2, TTL, EMG1, XPOT, STARD5, ZNF540, NUDT5, DIP2B, PBLD, CEP55, ALG3, LBH, TNFRSF17, DGKD, ZWILCH, KLHDC1, CXCL10, HSPB9, FKBP1A, H2AC4, LSG1, VEGFD, LEFTY1, PREP, SLC39A4, SULF1, ST6GALNAC1, BRI3BP, CXCL5, GSTO1, TMEM178A, DPP3, TOPBP1, MAP4K4, POP4, PFKP, FAM110A, PGAM5
